Paper: PMC10683317
Gene lists read by software from the paper's tables and supplementary files (Rummagene). Names were converted to human gene symbols, whatever the organism studied; row order is not kept.

Column: 12935_2023_3155_MOESM2_ESM.docx-0-genes
Caption: Total RNA was isolated from A549-M0 and A549-M**2**  Additional file 2: Table S2. qRT-PCR primer sequences used in this study
Genes (15): CDH1, CDH2, CRB3, FN1, NOG, PARD3, PATJ, RPL32, SNAI1, SNAI2, TWIST1, TWIST2, VIM, ZEB1, ZEB2
